Paper: PMC10034127 (part 12 of 19)
Gene lists read by software from the paper's tables and supplementary files (Rummagene). Names were converted to human gene symbols, whatever the organism studied; row order is not kept.

Column: mmc21.xlsx-Sheet1-Unnamed_10
Caption: regulated miRBase targets of miR-671-5p discovers 46 that are common to all (Figure 16, **Table S20**)  Table S20. List of proteins significantly altered in abundance in response to miR-671-5p mimic and/or inhibitor, miRDB Predicted targets and P4 regulated genes which are predicted targets of miR-671-5p by TargetScan (p<0.05), n = 3, related to Figure 16
Genes (1593): AAK1, AAR2, ABCB9, ABCF3, ABCG1, ABHD10, ABHD2, ABHD4, ABLIM1, ABR, ABRACL, ABRAXAS2, ACAP2, ACBD5, ACTR2, ACTR3, ACVR2A, ACVR2B, ACYP1, ADAM19, ADAM9, ADAMTS1, ADAMTS12, ADAMTS15, ADCY1, ADCY5, ADCY6, ADCY9, ADGRF1, ADGRL1, ADISSP, ADO, ADORA1, AEN, AFAP1, AFF4, AGBL5, AGFG1, AGO1, AGO4, AGPAT1, AGPAT2, AGPAT3, AGPS, AHNAK, AIFM1, AKAP12, AKR7A2, AKT2, ALDH1A2, ALDH1B1, ALDH3A2, ALG10, ALG11, ALG14, ALPG, AMIGO1, AMN, ANK3, ANKFY1, ANKRD10, ANKRD17, ANKRD27, ANKRD33B, ANKRD44, ANKRD52, ANKRD9, ANO6, ANXA2, ANXA6, AOC3, AOPEP, AP1G1, AP3M1, APBB3, APLP2, APOOL, AR, ARFGEF1, ARHGAP27, ARHGAP5, ARHGEF2, ARHGEF37, ARID5B, ARIH2, ARK2C, ARL4C, ARL6IP1, ARRB1, ARSB, ARSG, ASAH2B, ASPH, ASPRV1, ASPSCR1, ATAD1, ATAD2B, ATF7IP2, ATG14, ATG2A, ATG2B, ATL1, ATM, ATOX1, ATP11A, ATP11B, ATP1A2, ATP1B3, ATP2A3, ATP5MC1, ATP5MC3, ATP6V0A1, ATP6V1E1, ATP7B, ATP8A1, ATPSCKMT, ATXN1, ATXN3, ATXN7L1, ATXN7L3, AVPR1A, B2M, B4GALNT1, B4GALT6, BACE1, BAG2, BAIAP2, BAIAP2L1, BCL2L13, BCL7C, BCL9L, BDP1, BEND3, BET1L, BHLHA15, BICRAL, BLTP2, BLTP3A, BMAL2, BMPR2, BMS1, BPTF, BRD1, BRIP1, BRIX1, BRPF3, BRWD1, BTBD3, BTD, BTF3, BTG2, C11orf24, C11orf68, C14orf132, C17orf107, C1orf21, C1orf226, C1orf52, C21orf58, C21orf91, C22orf39, C4orf46, C6orf132, C6orf89, C8orf82, CAB39, CACNA1I, CACNA2D1, CACNB1, CAD, CALCB, CALM1, CANX, CAPN15, CAPN2, CAPN5, CAPN6, CAPN7, CARHSP1, CARS1, CASK, CBFA2T2, CBS, CBX2, CBX4, CBX5, CBX6, CC2D1B, CCDC146, CCDC174, CCDC186, CCDC32, CCDC57, CCDC71L, CCDC80, CCDC85C, CCDC88C, CCDC93, CCDC9B, CCNF, CCNL2, CCNT1, CCNT2, CCSER1, CCSER2, CD226, CD276, CD2AP, CD44, CD55, CD59, CDC42BPA, CDC42BPB, CDC42EP3, CDC42EP4, CDCA2, CDCA3, CDCA7L, CDH1, CDH6, CDK15, CDK2AP2, CDKN2AIP, CDKN2B, CDS2, CDYL2, CEBPA, CELF1, CENPF, CEP164, CEP43, CEP57, CEP85L, CERCAM, CERS6, CFAP36, CFAP47, CFAP54, CFL2, CGNL1, CHAF1B, CHCHD4, CHD1, CHD2, CHERP, CHFR, CHML, CHMP1A, CHRM3, CHRNA5, CHST10, CHST12, CHST14, CHST3, CHST6, CIAO2A, CIAO3, CLASP1, CLASP2, CLCN5, CLIC6, CLINT1, CLMN, CLPB, CMTM4, CNBP, CNNM3, CNOT2, CNOT8, CNOT9, CNRIP1, CNTNAP1, COA3, COG2, COL25A1, COL8A2, COPS6, COX19, COX20, CPD, CPEB4, CREB5, CREBL2, CREG1, CRISPLD2, CRKL, CROCC, CRTC3, CRY2, CRYL1, CSK, CSNK1G3, CSNK2A1, CSNK2A2, CSRNP1, CTAGE1, CTBS, CTDSP2, CTIF, CTNNA1, CTNND1, CTPS2, CTSC, CWC27, CYB561A3, CYB5D2, CYBC1, CYBRD1, CYP2U1, CYP4F11, CYRIB, DAAM2, DAB2IP, DAPK3, DBNDD1, DBNL, DCAF12, DCAF5, DCP2, DCTN5, DCUN1D3, DDA1, DDIT4, DDR2, DDX11, DDX21, DDX39B, DDX5, DENND11, DENND2D, DGCR2, DHCR24, DHDDS, DHX36, DHX9, DIAPH2, DLC1, DLG1, DLGAP1, DLGAP4, DLL4, DLX2, DMBX1, DMRTA1, DNAAF9, DNAJB14, DNAJC10, DNAJC16, DNAJC2, DNAL1, DNALI1, DNMT3A, DOCK11, DOCK3, DOCK7, DOK6, DORIP1, DR1, DRC9, DRP2, DSG2, DST, DSTN, DUSP16, DUSP18, DUSP8, DVL3, DYM, DYNC1LI2, DYNLL1, DYNLL2, DYRK1A, E2F2, E2F3, EDEM1, EDEM3, EEF1A2, EEIG1, EEIG2, EFCAB11, EFTUD2, EGFR, EHD1, EHD4, EIF2AK2, EIF4EBP2, EIF4H, EIF5B, ELAC2, ELMOD2, ELOVL2, ELOVL6, ELOVL7, ELP2, ELP3, EMC1, EMC10, EML6, EMP1, ENDOD1, ENSA, ENTPD1, EPB41, EPB41L1, EPB41L4B, EPHA10, EPHB2, EPN3, EPS8, ERFE, ERGIC2, ERN1, ERRFI1, ESCO1, ESCO2, ESRRB, ESYT2, ETNK1, ETV1, ETV5, EVI5L, EXOC4, EXOC5, EXTL3, EYA3, FADS2, FAF1, FAM110C, FAM120AOS, FAM120C, FAM124A, FAM149B1, FAM168B, FAM171B, FAM217B, FAM241A, FAM53B, FAM89A, FANCC, FANCE, FANCM, FAR1, FARP1, FASN, FASTKD2, FAT1, FAT4, FAXDC2, FBN1, FBXL18, FBXL20, FBXO25, FBXO27, FBXO31, FBXW7, FCHSD2, FEM1A, FGD6, FGF19, FGF2, FGFR2, FIBIN, FITM2, FKBP11, FLNA, FLRT3, FLYWCH1, FMN1, FN1, FNBP1, FNIP2, FOSL2, FOXJ3, FOXM1, FOXN3, FOXO3, FOXP1, FOXP2, FOXRED1, FRK, FRRS1L, FSBP, FXN, FXR1, FYRD1, FZD3, G3BP1, GAB2, GABPA, GALNT10, GALNT2, GAPVD1, GARRE1, GATAD1, GATD1, GDA, GDAP2, GDF11, GDPD5, GEMIN4, GFOD1, GFPT2, GGA2, GGA3, GGPS1, GHDC, GID4, GLDC, GLIPR1, GLIS3, GLMP, GLRX2, GLS, GM2A, GMEB2, GMPPB, GNAQ, GNB1L, GNPDA1, GNPTG, GNS, GOLIM4, GOLM1, GOLPH3L, GON7, GPANK1, GPC6, GPD1L, GPN2, GPR107, GPR137, GPR153, GPR162, GPR176, GPRASP1, GPRC5A, GREB1, GRIA2, GRIN2B, GRK3, GRM4, GRWD1, GSK3B, GSKIP, GTF3C3, GTPBP1, GUCY1A2, GVQW3, H2BC15, H3-3B, H3C12, H6PD, HACE1, HAL, HAPSTR1, HAS2, HAT1, HBS1L, HCN2, HCN4, HDAC1, HDAC2, HDAC3, HDAC4, HDAC5, HDAC8, HDAC9, HDGF, HDLBP, HEATR5B, HEG1, HELZ, HERC4, HES6, HEXA, HEYL, HGSNAT, HIC2, HID1, HIF1AN, HINT3, HIP1, HIPK1, HLCS, HMBOX1, HMCES, HMGB3, HMGN1, HMGXB3, HMOX1, HMOX2, HNRNPK, HNRNPLL, HNRNPUL1, HNRNPUL2, HOOK2, HOXA6, HOXA7, HOXB6, HOXD3, HP1BP3, HPS4, HPS5, HS6ST1, HS6ST3, HSBP1, HSPA5, HTRA3, ICA1L, ID3, IFIT1, IFNAR1, IFNLR1, IFT25, IGFBP4, IGFBP5, IGSF1, IL17RA, IL17REL, IL1RAP, ILF3, ILRUN, INF2, INPP4A, INTS14, INTS15, IP6K1, IQCE, IQSEC3, IRF2, IRF5, IRF6, IRS2, IST1, ITGA1, ITGA10, ITGA2, ITGA3, ITGA7, ITGB1BP1, ITPKB, ITPR3, ITPRIPL2, JADE1, JDP2, JPT2, KANK4, KAT2B, KAT7, KAT8, KBTBD11, KBTBD2, KCNC2, KCND2, KCNJ5, KCNK5, KCNMB4, KCNQ4, KCTD15, KDM5C, KIAA0930, KIAA1549, KIAA1958, KIF1B, KIF24, KIF27, KIF3B, KIT, KLC1, KLF13, KLF3, KLHDC10, KLHL13, KLHL24, KLHL5, KMT5B, KPNA1, KPNA4, KPNA5, KRABD4, KREMEN1, KREMEN2, KRT19, KRT7, KRT80, KSR2, LAMA4, LAMP2, LARP6, LATS1, LBHD1, LCP1, LDLR, LDLRAD4, LEMD2, LETM1, LGALSL, LGI2, LIFR, LIG3, LIMD1, LIN7C, LITAF, LMAN2L, LMNA, LMNB2, LONP1, LONRF2, LONRF3, LPAR1, LPCAT1, LPCAT3, LPIN1, LPIN2, LRIG1, LRIG2, LRP10, LRP3, LRRC3, LRRC59, LRRC8A, LSS, LUC7L2, LUC7L3, LUZP1, LYPD6, LYPD6B, LZTS1, MACC1, MAFG, MAGEE1, MAL, MAML1, MAN2B2, MAP2K1, MAP3K2, MAP3K20, MAP3K21, MAP7, MAPK1IP1L, MAPK4, MAPRE1, MARCHF5, MARCHF6, MARCHF7, MARF1, MARK1, MARVELD1, MATCAP1, MAU2, MAX, MBOAT7, MCFD2, MCM10, MCM5, MCM6, MCM8, MCU, MCUR1, MDM2, MDM4, MEAF6, MECP2, MED13, MEF2D, MEIS1, MELK, MELTF, MERTK, METAP1, METRNL, MEX3A, MFAP1, MFGE8, MGAT1, MGAT4A, MGRN1, MICAL3, MICALL1, MICOS10, MIDEAS, MINDY2, MINK1, MKKS, MLEC, MME, MMP15, MMP16, MNT, MOB1A, MOGS, MOSPD2, MPHOSPH9, MPPED2, MR1, MRGBP, MRNIP, MRPL35, MRPL39, MRPL58, MRPS10, MRPS23, MRPS25, MRTO4, MSANTD3, MSANTD4, MSC, MSI2, MSMO1, MST1, MT-ATP6, MTCL2, MTDH, MTG1, MTM1, MTMR3, MTMR6, MTMR9, MTO1, MTRR, MTX3, MUC20, MXD3, MXD4, MXI1, MYC, MYCBP, MYCL, MYO5B, MYO9A, MYOF, MYORG, MZF1, N4BP1, NAA35, NAA40, NACC1, NACC2, NAMPT, NARS1, NAT10, NBEAL2, NBR1, NCAPG, NCK2, NCKAP1, NCKAP5L, NCS1, NDC1, NDRG4, NDST1, NDUFA11, NDUFS5, NEK11, NEK6, NEMP2, NEO1, NETO2, NEU3, NF2, NFATC1, NFATC2IP, NFATC4, NFIA, NFKB1, NFX1, NFXL1, NGDN, NHSL3, NIBAN1, NIF3L1, NKD1, NKIRAS2, NLGN1, NOP16, NOTCH2, NPFFR1, NQO1, NR4A3, NRDC, NRM, NSD3, NSL1, NSUN3, NSUN7, NT5DC3, NTPCR, NUDT3, NUDT4, NUMB, NUP155, NUP50, NUP62, NWD1, NXN, OAZ2, OCIAD2, ODR4, OGDH, OGT, OIP5, ONECUT2, ORC4, ORC6, OSBP, OSBPL1A, OSBPL2, OSGIN2, OTUD4, P2RX4, P2RY2, P4HA2, PA2G4, PABPC1L, PABPN1, PACS1, PACSIN1, PAG1, PAK1IP1, PAN2, PANX1, PAPLN, PAPOLG, PAQR4, PAQR5, PARD3B, PARD6B, PARVA, PAWR, PBRM1, PBX1, PCDH1, PCDH11X, PCDHA12, PCNT, PCSK5, PDE11A, PDE3A, PDE4D, PDE4DIP, PDK1, PEAK1, PELI1, PELI2, PER1, PEX10, PEX11A, PFDN6, PGGHG, PGM3, PGPEP1, PHC3, PHETA1, PHF6, PHLDA3, PHLDB2, PICALM, PIGM, PIK3C2B, PIK3R3, PIKFYVE, PIM1, PIN1, PIP4K2C, PIP4P2, PITPNA, PITPNM3, PJA2, PKIA, PKP2, PKP3, PLA2G15, PLA2G6, PLAGL2, PLD1, PLEKHA3, PLEKHG4B, PLEKHM3, PLXDC2, PLXNB1, PM20D2, PMM2, PMVK, POGK, POLE, POLE3, POLL, POLR1A, POLR2D, POLR2E, POLR2F, POLR2M, POLR3D, POLR3H, POMT2, POT1, PPARGC1A, PPAT, PPFIA1, PPFIA4, PPIA, PPIE, PPIL2, PPM1A, PPM1B, PPM1L, PPP1R10, PPP1R12A, PPP1R12B, PPP1R18, PPP2R1B, PPP2R5A, PPP3CA, PPTC7, PRDM15, PRDX2, PREX2, PRIMA1, PRKAA1, PRKCA, PRKCI, PRMT3, PRMT7, PROCA1, PRORP, PROSER2, PRPF31, PRR14L, PRR15L, PRR18, PRR5L, PRRC1, PRSS23, PRTG, PRX, PSAP, PSD4, PSMB2, PSMD11, PSME3, PTAR1, PTCD3, PTCHD1, PTDSS1, PTDSS2, PTEN, PTPA, PTPN14, PTPRJ, PTTG1IP, PUM3, PVR, PWWP3A, PXDN, PXMP4, PYCR3, PYGO1, PYM1, QKI, QSER1, R3HDM2, RAB11FIP2, RAB11FIP5, RAB18, RAB32, RAB35, RAB3B, RAB3GAP1, RAB3IP, RAB40B, RAB6B, RAC3, RAD18, RAD23A, RAD52, RAD54L2, RAG1, RALGAPA1, RALGPS1, RANBP1, RAPGEF2, RAPGEF3, RAPGEFL1, RASA2, RASGRP1, RASSF2, RASSF6, RASSF8, RBBP4, RBBP5, RBBP6, RBFOX2, RBM38, RBM41, RBM44, RBMX, RC3H2, RCC2, RCL1, RCOR3, RD3, RECQL, REEP1, REEP3, REEP5, REPS1, RESF1, RETSAT, RFC1, RFLNB, RFNG, RGS3, RHOBTB1, RHOBTB3, RHOC, RHOQ, RHOT1, RHOU, RIC8A, RIC8B, RICTOR, RILPL1, RIMKLA, RIMS3, RIPK2, RLF, RLIM, RMND5A, RNF13, RNF149, RNF150, RNF157, RNF185, RNF19B, RNF24, RNF41, RNFT2, RNMT, RO60, ROBO2, ROCK2, RORA, RPAP2, RPL12, RPL18, RPRD2, RPS15A, RPS18, RPS19, RPS27A, RPS6KA2, RPS6KC1, RRAGD, RRN3, RRP36, RRP7A, RTCA, RTCB, RTF2, RTN3, RUFY2, RUFY3, RUNX2, RWDD1, RXRA, S1PR3, SACM1L, SACS, SAMD4A, SAMD5, SART3, SBF2, SBK1, SC5D, SCAF8, SCAI, SCARF1, SCD, SCMH1, SCNN1A, SCO1, SCOC, SCRN1, SDC2, SDCBP2, SDR39U1, SEC24C, SECISBP2L, SEL1L, SELENOF, SELENOI, SELENON, SEM1, SEMA3C, SEMA3G, SEMA4F, SEMA4G, SEPTIN8, SEPTIN9, SERPINE2, SERTAD2, SESN2, SESN3, SETD3, SETD7, SETDB2, SF3B3, SFT2D2, SFXN3, SGCG, SGPL1, SGPP2, SH3BP2, SH3KBP1, SH3PXD2A, SH3PXD2B, SH3TC2, SH3YL1, SHB, SHC2, SHISA5, SHMT1, SHPRH, SIAH2, SIPA1L1, SKA3, SKIC3, SKP1, SLAIN2, SLBP, SLC16A2, SLC16A3, SLC19A1, SLC1A5, SLC25A20, SLC25A23, SLC25A25, SLC25A44, SLC25A45, SLC25A46, SLC26A11, SLC29A1, SLC2A1, SLC30A2, SLC30A9, SLC35B4, SLC35D1, SLC35E3, SLC36A1, SLC36A4, SLC38A1, SLC38A2, SLC39A14, SLC43A2, SLC44A2, SLC45A3, SLC46A3, SLC47A1, SLC4A1AP, SLC4A7, SLC5A3, SLC6A16, SLC7A1, SLC7A6OS, SLC7A8, SLC9A5, SLC9A7, SLIT1, SLIT2, SLMAP, SLX4, SMAD2, SMAD4, SMAD7, SMAD9, SMARCB1, SMARCC1, SMARCC2, SMC1A, SMC2, SMG1, SMG9, SMIM7, SMPDL3B, SNAPC3, SNN, SNRPD3, SNRPE, SNX2, SNX22, SNX24, SOCS2, SOD2, SORBS2, SORT1, SOX6, SPATA6L, SPECC1L, SPIRE1, SPPL3, SPTB, SPTBN2, SPTLC2, SPTLC3, SQSTM1, SREBF1, SRFBP1, SRGAP3, SRI, SRRD, SRSF3, SSX2IP, ST3GAL2, STAC, STAMBP, STARD4, STAT3, STAT5B, STAU1, STC2, STEAP3, STK16, STK40, STMN3, STRIP1, STRN, STRN3, STRN4, STS, STX3, SUCLG2, SUGT1, SUOX, SUV39H1, SUV39H2, SYDE2, SYF2, SYK, SYS1, SYT7, SZRD1, TAF1, TAF1A, TAF1D, TAF1L, TANC2, TAPT1, TARS1, TASOR2, TAX1BP1, TBC1D16, TBC1D24, TBC1D5, TBC1D8, TBCK, TBL1X, TBL2, TCEANC2, TCF4, TCOF1, TEAD3, TEX261, TFCP2L1, TGFBR2, TGM2, TGS1, THAP6, THBS1, THEM4, THEM6, THSD4, THUMPD1, THY1, TIGD2, TIGD6, TIMM8A, TIMP2, TIPARP, TIPE1, TKFC, TLE3, TLK1, TMED10, TMEM106B, TMEM108, TMEM109, TMEM127, TMEM135, TMEM141, TMEM164, TMEM201, TMEM209, TMEM214, TMEM218, TMEM25, TMEM260, TMEM268, TMEM38A, TMEM39A, TMEM59, TMEM74, TMEM98, TMSB15A, TNFRSF14, TNKS2, TNPO1, TNRC18, TNRC6B, TOB2, TOM1L2, TOMM40, TOMM40L, TOR1AIP2, TP53AIP1, TP53I11, TPGS2, TPH1, TRAF2, TRAM2, TRDMT1, TRIM14, TRIM2, TRIM21, TRIM25, TRIM33, TRIM44, TRIM5, TRIM8, TRIO, TRMT5, TRMU, TROAP, TRPV1, TRUB1, TSKU, TSLIG2, TSLIG3A, TSLP, TSN, TSPAN14, TSPAN17, TSPAN9, TSPEAR, TTC28, TTC39A, TTPA, TTPAL, TTYH3, TUBB2B, TUBB4A, TUBB6, TUBGCP4, TUFT1, UAP1L1, UBA6, UBASH3B, UBE2D3, UBE2H, UBE2L3, UBE2N, UBE4A, ULK2, UMPS, UNC119B, UNC5B, UNG, UPF1, UQCC1, UQCR10, URM1, USB1, USP3, USP31, USP36, USP39, USP46, UTP25, VANGL2, VASP, VAV3, VDAC1, VGLL4, VKORC1L1, VPS13A, VPS26C, VPS39, VPS41, VWA1, VWDE, WAC, WASF2, WBP2, WDFY2, WDR33, WDR36, WDR41, WDR5B, WDR77, WDR91, WIPF1, WNK1, WNK2, WNT7A, WTAP, WWC1, XKR4, XPOT, XPR1, XRCC3, XRCC5, XRN1, XXYLT1, YIPF6, YKT6, YLPM1, YPEL2, YTHDC1, YWHAZ, YY1, ZBTB20, ZBTB21, ZBTB22, ZBTB4, ZBTB5, ZBTB6, ZBTB7B, ZBTB8B, ZC3H12C, ZC3H15, ZC3H6, ZC3HAV1, ZCCHC17, ZCCHC24, ZCCHC4, ZDHHC17, ZDHHC18, ZDHHC2, ZDHHC3, ZDHHC9, ZER1, ZFAND2A, ZFAND3, ZFAND4, ZFAND5, ZFP28, ZFP3, ZFP36L1, ZMAT3, ZMIZ1, ZMIZ2, ZNF100, ZNF185, ZNF189, ZNF207, ZNF217, ZNF224, ZNF263, ZNF273, ZNF274, ZNF277, ZNF28, ZNF326, ZNF333, ZNF383, ZNF391, ZNF426, ZNF442, ZNF449, ZNF511, ZNF527, ZNF585A, ZNF585B, ZNF589, ZNF597, ZNF611, ZNF621, ZNF623, ZNF627, ZNF641, ZNF668, ZNF678, ZNF681, ZNF708, ZNF736, ZNF789, ZNF81, ZNF836, ZNF841, ZNF853, ZNRF1, ZSCAN18, ZSCAN2, ZW10

Column: mmc21.xlsx-Sheet1-Unnamed_19
Genes (184): AAK1, ABHD2, ACVR2A, ACVR2B, ADAM19, ADAMTS15, ADCY1, ADCY5, ARRB1, ATAD2B, ATP1A2, ATP2A3, ATP6V0A1, ATXN3, ATXN7L1, BACE1, BLTP3A, BMPR2, C11orf24, C11orf68, C14orf132, C1orf21, CAPN15, CAPN5, CBS, CBX4, CDCA7L, CDK2AP2, CELF1, CFL2, CHAF1B, CHST12, CLCN5, CREG1, CRISPLD2, CROCC, CRTC3, CSNK1G3, CSNK2A2, DBNL, DOCK3, DVL3, DYNC1LI2, E2F2, EDEM3, EGFR, EIF4EBP2, EIF5B, FAT4, FGD6, FGFR2, FOXP1, FOXP2, GALNT10, GID4, GOLPH3L, GPC6, GPR107, GREB1, GRK3, HAPSTR1, HDAC1, HDAC5, HEG1, HEXA, HIPK1, HMBOX1, HMGXB3, HMOX2, HNRNPUL1, HP1BP3, HPS4, HPS5, HS6ST3, IFIT1, IFNAR1, IQSEC3, JADE1, KCTD15, KIAA1549, KIT, KLHDC10, KMT5B, KSR2, LAMP2, LGALSL, LRRC59, MACC1, MAPRE1, MARK1, MAU2, MBOAT7, MDM4, MECP2, MERTK, MPPED2, MSI2, MTRR, MXD3, MYCBP, NACC1, NACC2, NEO1, NFKB1, NRM, NUMB, ONECUT2, PAPLN, PIK3R3, PIP4K2C, PLA2G15, PLEKHM3, PLXNB1, PREX2, PRR5L, PRX, PSMB2, PSMD11, PTAR1, PTCHD1, PYGO1, RAB6B, RAG1, RALGAPA1, RBFOX2, RBM41, RBM44, RCC2, RECQL, RFC1, RHOBTB1, RLF, RLIM, RNF185, RORA, RPS6KA2, RTN3, SAMD5, SCMH1, SDR39U1, SEMA3C, SETD7, SETDB2, SH3TC2, SHISA5, SHPRH, SIAH2, SLC25A23, SLC45A3, SLC6A16, SMC1A, SNAPC3, SORBS2, SORT1, SPTB, SPTBN2, SYT7, TAPT1, TBC1D24, TBC1D8, THSD4, TIPARP, TLK1, TMEM127, TNRC6B, TRAM2, TRIM14, TRIM21, TRUB1, TSPAN9, TTPA, UNC5B, UQCR10, USP36, WDR41, WWC1, YWHAZ, ZBTB22, ZFAND4, ZMAT3, ZNF426, ZNF627, ZNF81, ZNF853

Column: mmc21.xlsx-Sheet1-Unnamed_20
Genes (167): ABR, ACAP2, ACBD5, AGO1, AGPAT2, AGPAT3, AKR7A2, APOOL, ARIH2, ARSB, BAIAP2L1, BCL2L13, CAPN6, CARHSP1, CCDC88C, CD276, CD55, CDC42EP4, CDCA2, CDH1, CDS2, CERCAM, CLIC6, CMTM4, COX19, CPEB4, CSK, CTBS, CYBC1, CYRIB, DAB2IP, DGCR2, DHDDS, DR1, DSG2, DYNLL2, ELMOD2, EPB41, ERGIC2, ESCO2, EXOC5, FAR1, FARP1, FASN, FBXL18, FOXO3, GDA, GFPT2, GGA3, GLDC, GMPPB, GNAQ, GNPDA1, GPD1L, GTF3C3, HACE1, HDLBP, HELZ, HINT3, HOXA7, IL1RAP, INF2, ITPR3, KAT2B, KAT8, KIAA0930, KIF3B, LETM1, LMAN2L, LMNB2, LPIN2, MAX, MFAP1, MFGE8, MGAT1, MGRN1, MICALL1, MINK1, MOSPD2, MRGBP, MRTO4, MTMR3, MTMR6, MYO5B, NAMPT, NCK2, NCKAP1, NDST1, NFATC2IP, NHSL3, NOTCH2, NSD3, NT5DC3, ODR4, ORC6, OSBP, PACS1, PAK1IP1, PAPOLG, PCNT, PHC3, PIGM, PKP2, PKP3, PMM2, POLE, POLE3, PPAT, PPP1R18, PTDSS2, PTPA, PYCR3, RAB3B, RBBP6, RPS15A, SCNN1A, SCOC, SEC24C, SESN2, SF3B3, SH3PXD2B, SLBP, SLC1A5, SLC30A9, SLC35D1, SLC38A1, SLC44A2, SLC7A6OS, SLMAP, SMARCB1, SNX24, SPTLC2, SRFBP1, STAT3, STAT5B, STRIP1, SUCLG2, SUOX, TBC1D5, TGS1, THUMPD1, TIMP2, TLE3, TMED10, TMEM214, TMEM39A, TOM1L2, TSLIG2, TTC39A, TUBB2B, TUFT1, UAP1L1, UBASH3B, UBE2H, UPF1, USP39, VPS13A, WDR33, WDR77, WIPF1, WNK1, XPR1, XRN1, XXYLT1, YTHDC1, ZNF185, ZNF621

Column: mmc21.xlsx-Sheet1-Unnamed_21
Genes (49): ABHD11, ACBD6, ACO2, AGK, ANKS1A, AP1M2, BCAP31, BCR, C9orf78, CAMKK2, CCDC167, CCDC6, CDR2L, CPNE2, CXorf38, EIF2B1, EP400, FADS1, GPALPP1, HYOU1, LIN9, MBTD1, MICAL2, MTHFS, MTOR, NMRAL1, PDLIM5, PDPK1, PI4K2A, POLE4, RAB12, RBMS3, RPRD1B, SLC25A15, SNX1, SSBP1, SSR1, TBC1D13, TCF12, TFRC, TGOLN2, TTL, UBR4, UBR7, UPF2, VPS26A, VPS45, VPS52, WDR82

Column: mmc21.xlsx-Sheet1-Unnamed_22
Genes (46): ACTR2, ADISSP, ADO, ALG11, ANKFY1, ANKRD52, AP1G1, ATOX1, ATP11B, CCNT1, CHMP1A, CHST6, CNNM3, DAPK3, DDX39B, DENND2D, DHCR24, DSTN, EMC10, EPHB2, ESYT2, GOLIM4, HEATR5B, HS6ST1, KIF1B, NFIA, NUP50, OTUD4, PACSIN1, PELI2, PRKAA1, PTPRJ, RAB18, RAB32, RAD18, SACM1L, SLC4A1AP, SMARCC2, SPPL3, STRN4, TBL2, THBS1, TP53I11, TTC28, USP46, ZDHHC3

Column: mmc15.xlsx-Sheet1-Unnamed_19
Caption: and are likely key components of P4 regulation of the endometrial epithelium (Figure 10, **Table S14**)  Table S14. List of proteins significantly altered in abundance in response to miR-340-5p mimic and/or inhibitor, miRDB Predicted targets and P4 regulated genes which are predicted targets of miR-340-5p by TargetScan (p<0.05), n = 3, related to Figure 10
Genes (235): AAK1, ABCB1, ABCC5, ACSS3, AFG2A, AGTPBP1, AHCY, AKR1C2, AKR7A2, ALDH3A2, ALDH7A1, AMACR, ANAPC16, ANKLE2, ANKRD17, ANXA6, AP1S2, ARF4, ARL14EP, ARL6IP5, ARL8B, ARMCX3, ARPP19, ARSB, ATE1, BACH1, BAG4, BDH2, BET1L, BLTP3B, C8orf82, CAPRIN1, CASP10, CASP8, CBX3, CCDC43, CCNA2, CDCA3, CDK2, CERT1, CHMP1B, CHMP2B, CHMP4B, CHP1, CLGN, CLPB, COL12A1, CPD, CSNK1G3, CSTF3, CTBP2, CUL2, DCAF13, DGCR2, DHCR7, DHFR, DHX40, DIAPH1, DIS3, DNAJC2, DOCK11, DYNLL2, EFCAB14, EHF, ELMOD2, ELP5, EMC10, EMP2, EPB41, ERGIC2, ERMP1, ESCO1, FAR1, FLVCR1, FXN, FXR1, GABPB1, GCFC2, GLS, GNAQ, GOSR1, GPT2, GSR, GTPBP10, HAT1, HERC4, HMGA2, HSDL1, HSPA13, IBTK, INPP4A, ITPRID2, KATNB1, KIAA1549, KIFBP, KLHL13, KLHL14, LMAN1, LNPEP, LRATD2, LUZP1, MAP1LC3B, MAP2K1, MAPK8, MCFD2, MCM6, ME1, MED8, MFF, MIOS, MMADHC, MRPL39, MTMR6, MTO1, N4BP1, NCEH1, NCK1, NCKAP1, NCOA1, NCOR1, NDUFV3, NOA1, NOC3L, NOVA1, NSD3, NSL1, NUB1, NUP155, OS9, OTULINL, OXR1, PANK3, PAPSS2, PARD6B, PCM1, PCNA, PEDS1, PIP5K1C, PLBD2, PLEKHA2, PLEKHF2, PLS1, POLA1, POLR1D, POLR2D, POLR2M, PPAT, PPIL1, PPM1A, PPM1H, PPP2R1B, PRIM1, PRKAB1, PRMT7, PROSER2, PRPF18, PSME3, PURA, RAB3B, RAB3IP, RAB6A, RAB6B, RALGPS2, RAPGEF2, RBBP4, RBM3, RBP2, RC3H2, RIMOC1, RMDN2, RNF14, RNF214, RRM1, SCOC, SELENON, SH3PXD2B, SHOC2, SIX4, SKA3, SLC30A5, SLC35F2, SLC39A14, SLC7A6, SLFN5, SMARCA5, SMIM8, SNTB1, SPTY2D1, SRFBP1, SRP19, SSX2IP, STAM2, STAT3, STRAP, STRBP, STX5, TBPL1, TFDP2, TGFA, TGFB2, TGFBR2, THBS1, THUMPD1, TIFA, TIMP2, TLE3, TLK1, TMEM167A, TMEM192, TMEM263, TMEM267, TNFAIP8, TOR1AIP2, TRIM25, TRIM33, TTC39B, TTC5, TWF1, UBE2K, UBE2L3, UFL1, UGGT2, USP15, USP4, VMA21, WHAMM, XPNPEP3, XPR1, XYLB, YRDC, YWHAE, ZBTB35, ZFP28, ZNF451, ZNF621

Column: mmc15.xlsx-Sheet1-Unnamed_20
Genes (801): ABHD10, ABHD13, ABI1, ACSL3, ACTR10, ACTR3, ACVR1C, ADAM17, ADAMTS1, ADAMTSL3, ADCY5, ADCY7, ADGRB3, ADIPOR2, AGAP1, AGO4, AGPAT2, AHCTF1, AHR, AK3, AKAP19, ALAS1, ALCAM, ALDH1A2, ALDH1A3, ALG13, AMMECR1L, ANKIB1, ANKRA2, ANKRD12, ANKRD27, ANKRD28, ANKRD40, ANLN, ANO6, ANXA3, AP1S3, AP3M1, APPL1, ARFGEF1, ARFGEF3, ARHGAP24, ARHGAP29, ARHGAP5, ARL13B, ARL4A, ARL4C, ARSJ, ASAP2, ASB7, ASH1L, ASXL3, ATAD1, ATF1, ATP11A, ATP2A1, ATP7A, ATXN2, ATXN2L, AUH, B3GNT5, B4GALT6, BAIAP2L1, BARD1, BDP1, BET1, BHLHE41, BICRAL, BLTP3A, BLZF1, BMAL2, BMI1, BMPR2, BNIP2, BOD1L1, BRD1, BRWD1, BTAF1, BTBD1, BTBD10, C14orf132, C18orf54, C1orf52, C21orf91, C6orf132, CA8, CACNA2D1, CALM1, CAMSAP2, CAPRIN2, CARD8, CARF, CASK, CAST, CAV2, CBR4, CCDC112, CCDC146, CCDC186, CCDC71L, CCDC82, CCDC88A, CCNC, CCND1, CCNT2, CCPG1, CCSER1, CD2AP, CDC14A, CDC14B, CDC42SE2, CDK15, CDK17, CDK19, CDON, CDYL, CEP120, CEP290, CEP350, CEP63, CFAP97, CGGBP1, CHD6, CHFR, CHMP4C, CHRNA5, CHUK, CIT, CLIC4, CLINT1, CLIP4, CLK2, CLMN, CLOCK, CNOT6L, COL6A2, COLGALT2, CPEB3, CPSF2, CREB5, CREBL2, CREBZF, CRY2, CRYZ, CTBS, CTDSPL2, CTR9, CWC22, CYP2U1, DCAF12, DCAF5, DDHD2, DEGS1, DENND1B, DEPDC1B, DESI1, DGKD, DGKH, DIP2B, DIPK1A, DIXDC1, DLC1, DLG1, DLGAP1, DLL1, DLL4, DNAJC25, DNAJC27, DNM3, DOCK7, DORIP1, DPP9, DPY19L2, DR1, DTNA, DUSP18, DYRK2, E2F7, EAF1, EDA2R, EDEM1, EDEM3, EDIL3, EDN2, EEA1, EFNA4, EFNB1, EIF2A, EIF3A, EMC1, EMP1, ENAH, ENTPD1, EPAS1, EPB41L5, EPHA3, ERBB4, ERBIN, ERLIN1, ERP44, ESYT2, ETV1, EWSR1, EXO1, EXOC5, F3, FAABTP, FAM117B, FAM13B, FAM168B, FAM174A, FAM227A, FAM76B, FAXDC2, FBN1, FBN2, FBRSL1, FBXL3, FBXO38, FBXO8, FCHO2, FDX1, FERMT2, FEZ2, FGD6, FGF2, FGFR1OP2, FHIP2A, FHL2, FMN1, FMNL2, FNBP4, FNIP1, FOXN2, FOXO3, FRS2, FRZB, FYN, FZD3, G2E3, GATAD1, GCC2, GDAP2, GJB6, GLIPR1, GNA13, GNAI1, GNG12, GOLGA5, GOPC, GPBP1L1, GPC6, GRB10, GREB1, GRIA4, GRK2, GSK3B, GSKIP, GTF2E2, GTF3C2, GUCY1A2, HACE1, HDAC4, HDAC9, HDLBP, HERPUD1, HERPUD2, HHEX, HIPK1, HIPK3, HIVEP2, HLA-DMA, HMGB1, HMGN4, HNF4G, HNRNPA2B1, HNRNPLL, HOXD8, HP1BP3, HPS4, HSPA8, HSPE1, ICAM5, ICE1, ICMT, ID3, ID4, IDI1, IER5L, IFIT5, IFT70A, IGFBP3, IGSF8, IL6ST, IMPG2, IPO7, IRAK4, IRF2, IRS1, ISG20L2, ITFG1, ITGA4, ITPR1, JADE1, JPH1, KAT6A, KBTBD3, KCNJ16, KCNQ5, KCNT2, KCTD1, KCTD9, KDM4A, KDM4C, KDM6A, KIAA1671, KICS2, KIF13A, KLHDC3, KLHL2, KLHL24, KMT5B, KRCC1, KRT80, LAMC1, LARP1B, LCORL, LDLRAD4, LEPROT, LHFPL6, LIFR, LIMS1, LIN54, LIN7C, LMBRD2, LMTK2, LONRF2, LPCAT1, LPP, LRIG1, LRIG3, LRP12, LRP1B, LRP5, LRP8, LRRC1, LRRC8C, LTAP1, LUC7L, MACF1, MAFG, MAGI1, MAL, MAML1, MAP3K2, MAP7, MAPK14, MAPK6, MARCKSL1, MBNL2, MBNL3, MCMBP, MCU, MDFIC, MDGA2, MDM4, MED13, MED14, MED23, MEIOC, METTL16, MEX3A, MFHAS1, MGAT4A, MIA2, MIA3, MIB1, MICAL3, MICU3, MINDY3, MKLN1, MLLT10, MMP16, MNAT1, MON2, MPHOSPH8, MPHOSPH9, MPZL2, MRE11, MSH2, MTDH, MTFR1, MTMR10, MTMR9, MTX2, MTX3, MYBL1, MYL12A, MYLIP, MYNN, MYO10, MYO16, MYO1B, MYORG, MYSM1, N4BP2, NAA30, NAMPT, NCAM2, NCAPD3, NCAPH, NDFIP2, NEK6, NETO2, NEXMIF, NFAT5, NFE2L2, NOL4, NOTUM, NPC1, NPTN, NR1D2, NR4A3, NRARP, NT5C3A, NUDT4, NUMB, NUP88, ODF2L, ONECUT2, OSBPL1A, OSBPL6, OSBPL8, OTUD1, OTUD4, PAG1, PAIP1, PAK2, PAPLN, PAPOLA, PARPBP, PAWR, PBX1, PCDH15, PCGF3, PCGF5, PCMTD1, PCNX1, PDCD6IP, PDE3A, PDE4D, PDE8A, PDIK1L, PDS5A, PDS5B, PDZD8, PDZRN3, PELI1, PEX13, PGR, PGRMC2, PHC1, PHF14, PHF3, PHLDA1, PHTF2, PIK3C2A, PIK3CA, PIKFYVE, PINK1, PIP4P2, PITPNB, PKHD1L1, PKN2, PLAGL1, PLAT, PLCL1, PLD1, PLEKHA3, PLEKHG4, PLXND1, POC1B, POGZ, POLI, POMT2, POPDC1, POPDC3, PPARG, PPCS, PPM1B, PPP1CB, PPP1R12B, PPP1R9A, PPP3CC, PPP4R4, PPRC1, PRDM2, PRKAA2, PRKCA, PRKG2, PRKRA, PROSER1, PRPF40A, PRPF40B, PRPSAP2, PRRC1, PSIP1, PSMB2, PSMD12, PTGER3, PTPN14, PTPN2, PTPRB, PTPRK, PWWP3B, QKI, RAB11FIP2, RAB27B, RAB2B, RAB33B, RAB8B, RAD18, RAD23A, RADX, RASEF, RASSF3, RASSF6, RB1CC1, RBBP6, RBM12B, RBM24, RBM41, RBMXL1, REST, REV1, REV3L, RGMB, RGPD5, RHBDD1, RHOA, RHOBTB1, RIC8B, RIMKLB, RIT1, RMND5A, RNF126, RNF144B, RNF146, RNF180, RNH1, ROCK1, RORA, RPAP3, RPRD1A, RPRD2, RPS6KB1, RRAGD, RRN3, RSF1, RTKN2, RUNDC3B, RUNX1T1, RYBP, SAMD4A, SAMTOR, SASH1, SATB1, SBDS, SCAI, SCAPER, SCARB2, SCD, SCMH1, SCML1, SCML2, SCYL2, SDHAF4, SEC24A, SELENOI, SEM1, SEMA3D, SETD3, SETDB2, SETX, SF3B1, SGCE, SGPP1, SH3GL3, SH3TC2, SHISA5, SIAH1, SIAH2, SIKE1, SKI, SKIL, SKP1, SLAIN2, SLC12A8, SLC22A15, SLC2A1, SLC2A12, SLC2A13, SLC30A9, SLC36A4, SLC43A1, SLC49A4, SLC4A10, SLC5A3, SLC71A2, SLIT1, SLIT2, SMAD2, SMAD4, SMAD9, SMC2, SMC3, SMCHD1, SMURF1, SNRPB, SNX13, SNX16, SNX2, SNX3, SNX9, SOCS6, SORBS2, SORT1, SPAG9, SPCS3, SPECC1, SPIN1, SPIN4, SPIRE1, SPOPL, SPRY2, SREBF1, SREK1, SREK1IP1, SRGAP1, SRI, SRSF3, SRSF6, SSBP2, SSH2, SSR3, ST8SIA4, STARD13, STIM2, STK17A, STK24, STK26, STK39, STOX1, STRN, STRN3, STX16, SUB1, SUCLG2, SUCO, SUN1, SUPT20H, SVIL, SYDE2, SYNJ2, SYNJ2BP, TAB2, TAB3, TAF1D, TAF2, TANC2, TANGO6, TBC1D15, TBC1D23, TBC1D4, TBC1D9, TBCEL, TBL1X, TBL1XR1, TCIM, TCP11L2, TEAD3, TENM1, TENT4B, TERF1, TFDP1, THAP12, THEM4, TJP1, TM7SF3, TM9SF3, TMEM106B, TMEM108, TMEM168, TMEM170B, TMEM182, TMEM248, TMEM39A, TMEM59, TMEM74, TMTC1, TNFRSF10D, TNFRSF11B, TNFRSF19, TNKS2, TNPO1, TNS1, TOGARAM1, TOMM40, TOX2, TRAF5, TRAM1, TRAPPC8, TRIM2, TRIM23, TRIQK, TRMT5, TSC1, TTBK2, TTC17, TTPA, TUBE1, TULP4, TVP23C, TWSG1, UBE2D3, UBE4A, UHMK1, UIMC1, UNKL, USP25, USP53, USP7, USP9X, UTRN, VAPA, VASP, VAV1, VAV3, VPS13A, VPS50, WDR26, WDR43, WIPF1, WNT11, WWC3, XIAP, XRCC5, YAP1, YES1, YIPF6, YOD1, YWHAH, YY1, ZBTB1, ZBTB10, ZBTB11, ZBTB20, ZBTB21, ZBTB41, ZBTB7A, ZC3H12C, ZC3H6, ZCCHC14, ZCCHC9, ZDHHC17, ZDHHC2, ZFAND4, ZFC3H1, ZFHX3, ZFP36L2, ZFYVE16, ZMYM3, ZNF211, ZNF22, ZNF24, ZNF275, ZNF292, ZNF326, ZNF395, ZNF512, ZNF516, ZNF518B, ZNF592, ZNF624, ZNF644, ZNF664, ZNF680, ZNF681, ZNF730, ZNF736, ZNF770, ZNF777, ZNF829, ZNF852, ZSCAN29, ZSWIM5, ZSWIM6, ZXDA, ZXDB, ZXDC, ZYG11B

Column: mmc15.xlsx-Sheet1-Unnamed_21
Genes (109): ABCB10, ALDH5A1, ALS2, ANGEL2, API5, ARF6, ARL5A, ATP13A3, ATP1B1, ATP6V1C1, C5orf24, CEP97, CIAO1, CNOT12, COMMD3-BMI1, CPOX, CRYBG3, CTTNBP2, CUL4B, CYLD, DCBLD2, DDX19A, DDX42, DIPK2A, EIF5A2, ELOC, EPN2, ERI1, FBXW8, FGD4, G3BP2, GALNT7, GATAD2A, GEMIN5, GNPDA2, GPALPP1, GPATCH11, GPR180, HIRIP3, HMGB2, ISCA1, ITGA6, ITPR2, KANK1, KIF23, KRR1, LIN7A, LRP6, MAP4K5, MBTD1, MED17, MED28, MEGF9, MPZL1, MRTFB, MTF2, MTPN, MTR, MYO1C, NAA15, NENF, NRAS, OTUD7B, PDLIM5, PGM2, PLCD1, PMPCB, PNO1, POM121, PPP6R3, PRR11, PUM1, RCN2, RETREG2, RGPD8, RIF1, RIGI, RPS6KA3, RRP15, RWDD4, SBNO1, SELENOT, SFXN1, SH3D19, SHTN1, SLC25A24, SMARCAD1, SNX5, SPAST, SPCS1, STX17, SYTL4, TET2, THG1L, TMED5, TMEM245, TRRAP, TUSC1, TUSC3, UBXN2B, VPS29, VRK1, WDHD1, WDR44, XPO4, YTHDF3, ZDHHC20, ZNF618, ZNHIT6

Column: mmc15.xlsx-Sheet1-Unnamed_22
Genes (171): ACAP2, ACBD5, ACBD7, AGPS, ANP32E, ARHGAP32, ATP2B1, ATP2B4, AVL9, AZI2, BCAT1, BRIP1, C2CD5, CAPN7, CASD1, CCNDBP1, CDH1, CDH6, CDS2, CEP170, CEPT1, COBLL1, COG6, COPB1, CSDE1, CTNNB1, CYP4V2, DCUN1D1, DDX21, DDX5, DGKE, DIAPH2, DNAJA3, DNAJB1, DNAJB14, DYNC1I2, DYRK1A, EPHA5, ERO1B, ETNK1, FAM91A1, FBXO30, FBXO9, FKBP7, GABPA, GCLM, GFPT2, GOLT1B, GPD1L, GTF3C3, HLTF, HMGN5, HNRNPR, HOOK3, IGF2BP3, IKBIP, ITGA1, ITGA2, ITGAV, KIF14, KIF5B, KIT, KPNA4, LATS1, LBR, LMO7, LNX2, LSG1, LYPLA1, MAN2A1, MAP2, MAP4K3, MAPK9, MAT2A, MICAL2, MID1, MIER3, MIGA1, MOB1B, MSI2, MZT1, NCK2, NDC1, NEDD4, NEK7, NFKB1, NMD3, NNT, NOTCH2, NR3C1, NUP58, OCLN, OCRL, OGFRL1, OGT, OSBPL2, OSTM1, PALLD, PDCD4, PDSS2, PGM3, PIP4K2C, PLCB1, PLXDC2, PM20D2, POFUT4, PPP2R5E, PSAT1, PTK2, QSER1, RAB18, RAB21, RASA3, RBL2, RBM27, REEP5, RFK, RIOX2, RNF2, ROCK2, RPF2, SACM1L, SEC23A, SEC63, SECISBP2L, SENP7, SERBP1, SH3KBP1, SHCBP1, SIVA1, SKP2, SLC12A2, SLC4A7, SLC7A11, SLK, STAG1, STAU1, STK17B, STT3A, STXBP4, SUMO2, SUPT7L, SUZ12, TBC1D22B, TCEA1, TCF4, TDG, TMEM237, TMEM33, TMTC3, TMX3, TOM1L1, TRMT11, TSC22D2, TSPAN2, TVP23B, UBL3, UGDH, USP1, USP24, UTP15, VASN, VCL, VPS37A, VPS54, XPOT, XRN1, XTBD1, ZBTB44, ZNF12, ZNF148
